Paper: PMC4058355
Source: Rummagene, which extracts columns of genes from supplementary tables. Genes are given as human symbols even where the study used another organism, and not in the table's order.

Column: v1.xml-Table_1-Gene
Genes (33): ARNT BNIP3L CDH5 CFAP68 EHBP1 EPAS1 ESD FOXM1 FZD1 GALNT10 GALNT4 GIPC2 KCNN4 LEPROTL1 MAOB MAPT MOXD1 NRP1 PDGFD PHYH PRKAA2 RGS5 ROR2 SERPINA3 SLC4A3 SLC4A4 SPRYD7 ST13 STK32B TCEA3 TLR3 UNG VCAM1
